Paper: PMC2994982
Source: Rummagene, which extracts columns of genes from supplementary tables. Genes are given as human symbols even where the study used another organism, and not in the table's order.

Column: v1.xml-Table_1-Karyopherin-βsubfamily_1
Genes (11): CSE1L, IPO5, IPO8, KPNB1, TNPO3, XPO1, XPO4, XPO5, XPO6, XPO7, XPOT
